Paper: PMC9580158
Source: Rummagene, which extracts columns of genes from supplementary tables. Genes are given as human symbols even where the study used another organism, and not in the table's order.

Column: 12916_2022_2554_MOESM1_ESM.docx-1-Name
Caption: The pcDNA3.**1**  Additional file 1: Figure S1. NUPR1 promotes tumor growth and radiation resistance of HCC. Figure S2. NUPR1 suppresses IR-induced apoptosis and lipid peroxidation. Figure S3. NAC attenuates oxidative stress induced by NUPR1 silencing upon IR. Figure S4. CYP inhibitor alizarin impedes ROS generation and oxidative stress upon IR exposure. Figure S5. NUPR1 modulates the protein levels and nuclear translocation of AhR. Figure S6. NUPR1 interacts with AhR and promotes degradation via the autophagy-lysosome pathway. Figure S7. NUPR1 inhibits oxidative stress via AhR/CYP signaling. Figure S8. NUPR1 is upregulated in HCC tissues and correlates with glutathione metabolism. Table S1. List of NUPR1 shRNA and siRNA coding sequences. Table S2. List of primers used in this study
Genes (6): NUPR1, UGT2B11, CYP1A1, CYP1B1, ARNT, CYP3A4
